Paper: PMC6783553
Gene lists read by software from the paper's tables and supplementary files (Rummagene). Names were converted to human gene symbols, whatever the organism studied; row order is not kept.

Column: 41598_2019_Article_50873.nxml--Overlapping_Promoters
Caption: in Table 2. No individual differentially methylated CpG sites were identified (Benjamini-Hochberg p < 0.0**5**)  Summary of the 15 DNA regions differentially methylated between pronase isolated airway epithelial cells isolated from donors with and without asthmaESR1HLA-CCOLEC11ASZ1DUSP22UNC45AKRBOX 1PAX9MEIS1TNPO3
Genes (9): ASZ1 COLEC11 DUSP22 ESR1 HLA-C MEIS1 PAX9 TNPO3 UNC45A
